Paper: PMC12797057
Gene lists read by software from the paper's tables and supplementary files (Rummagene). Names were converted to human gene symbols, whatever the organism studied; row order is not kept.

Column: mmc1.xlsx-Sheet1-Target_gene
Genes (156): ACTA1, ACTL7A, AICDA, ANKFY1, ARID2, ARL5B, ARVCF, ATXN1L, BACH1, BRWD3, C3orf18, C8orf44-SGK3, CAB39, CACUL1, CARHSP1, CBFB, CD274, CDC73, CDX1, CEBPB, CEP83, CKAP5, CSF1R, CSNK1A1, CSNK1G2, CYB561D1, DET1, DHX40, DUSP14, DYNC1I1, ELOC, EN2, ETS1, ETV3, FAM135A, FBXL17, FBXO22, FBXO30, FBXO33, FGF7, FGF9, FOS, FOSL2, FUT9, FXR1, FYRD1, G2E3, GABRA1, GDF6, GNAS, H3-3A, HBP1, HERC4, HHIP, HIVEP2, HNRNPA3, HS3ST3A1, IAPP, IL17RB, IRF2BP2, ISCA2, JARID2, KCTD3, KDM3A, KDM5B, KLF3, KPNA1, KRAS, LCA5, LCOR, LCORL, LRRC40, LSM14A, MAP3K10, MAP3K7, MBNL3, MBTD1, METTL21A, MPEG1, MYB, MYO1D, NAA50, NDFIP1, NKX3-1, NR2F2, NRG3, NSA2, OTUB2, PALD1, PAXBP1, PCSK9, PDE9A, PDSS2, PICALM, PKIA, QKI, RAB11FIP2, RAB5C, RAPH1, RBAK, RBMS3, RGP1, RNF123, RPS6KA3, RPS6KB1, RTKN2, S1PR1, SACK1D, SAMD12, SAP30L, SCG2, SGIP1, SGK3, SMAD2, SMARCA4, SMIM13, SMS, SMUG1, SOCS1, SOCS5, SPI1, SPTSSA, SWSAP1, TAB2, TADA2B, TAOK1, TAPT1, TCF12, TCF4, TCF7L2, TLE4, TM6SF1, TM9SF3, TMEM200C, TMEM202, TMEM33, TOMM20, TP53INP1, TRIM23, TRIM32, TSHZ3, UPP2, USP48, USP9X, VAV3, VEZF1, VMA21, VTI1B, WEE1, WWC1, XKR4, ZBTB38, ZIC3, ZNF236, ZNF385D, ZNF652

Column: mmc2.xlsx-miRmap-Gene
Genes (95): AFF2, AFF4, ARID2, ARL5B, BACH1, BCL2, CACUL1, CBFB, CSF2RB, DET1, DPY19L1, DYRK2, EML5, FBXO22, FBXO30, G2E3, GABRA4, GCLM, GLIPR1, GLRA3, HFE, IKBIP, JARID2, KCND2, KCTD3, KIF3A, KPNA1, KPNA5, LIN28B, LNPK, LRP1B, LRRC8B, MARCHF1, MDM2, NDFIP1, NEMP1, NETO2, NFIA, NHLRC2, PALS1, PAQR3, PIAS2, PREX2, PRKCI, PRUNE2, PTPN21, PUS7L, QKI, RC3H2, RPS6KA5, RRP15, RTKN2, RUFY2, SAR1B, SELENOI, SEMA3A, SEPTIN11, SESTD1, SGTB, SH3PXD2A, SHANK2, SLC35F6, SORT1, SPX, TAPT1, TM9SF3, TMEM236, TMEM33, TNRC6B, TRAM1, TULP4, TYRP1, TYW3, VPS13A, VSIG1, WDR72, XPR1, ZBTB38, ZDHHC2, ZFP14, ZIC3, ZMYM2, ZNF148, ZNF254, ZNF260, ZNF385D, ZNF431, ZNF652, ZNF680, ZNF681, ZNF724, ZNF845, ZNF860, ZNF91, ZSCAN31

Column: mmc3.xlsx-Sheet1-Name
Genes (520): AAK1, ABAT, ABCD2, ACOT12, ACSM5, ACTA1, ACTL7A, ACTR10, ACTR8, ADD3, AFDN, AGPAT5, AHRR, AICDA, AKAP10, AKTIP, AMBN, ANAPC16, ANGPTL3, ANKFY1, ANO5, ANTXR2, APAF1, APOL6, ARHGAP18, ARID2, ARL15, ARL2BP, ARL5B, ARL6IP5, ARPC3, ARVCF, ASAP2, ATP2C1, ATP6V1G1, ATRNL1, ATXN10, ATXN1L, BACH1, BAG5, BDNF, BIN2, BNC2, BOC, BPIFB2, BRD1, BRWD1, BRWD3, BSDC1, BTBD1, BTN2A2, C10orf90, C1GALT1, C2orf80, C3orf18, C7orf25, C8orf44-SGK3, CA8, CAB39, CACNA2D1, CACUL1, CARD10, CARD11, CARHSP1, CBL, CCDC126, CCNJL, CCR9, CCT2, CD36, CDC40, CDC42EP4, CDH6, CDX1, CEBPB, CEP68, CHAF1A, CHD8, CHST9, CKAP5, CLCN3, CLDN8, CNIH1, CNOT7, COX11, CPLX4, CREB3L3, CSF1R, CSMD3, CSNK1G2, CSRNP2, CTHRC1, CTNNA3, CTTNBP2NL, CUX1, CYB561D1, DBF4, DCUN1D2, DCUN1D3, DDAH1, DDX3Y, DENND1B, DEPTOR, DET1, DHX40, DIPK1A, DIPK2A, DIXDC1, DMAC1, DMTF1, DNAJB1, DPY19L1, DSG2, DUSP14, DYNC1I1, DYRK2, E2F2, ECSCR, EEF2, EHD1, EID2, ELMOD1, ELOC, ELOVL2, EMP2, EN2, ENPP1, ENTPD4, ENTPD5, EPM2A, ERMP1, ETNK2, ETS1, EYA2, FAM133A, FAM135A, FAM168A, FAM199X, FANCD2, FAR1, FASTKD1, FBXL17, FBXL2, FBXO22, FBXO30, FBXO33, FBXO48, FGF14, FGF7, FHL5, FMNL2, FMO5, FMR1NB, FOS, FOXE1, FUT9, FXR1, FYRD1, G2E3, GABARAPL1, GABRA1, GABRA4, GALC, GALT, GATM, GCSAM, GDPD1, GJA5, GLIPR1, GLRA3, GLUL, GNAS, GPD1L, GPM6B, GPR65, GRIP1, GYG1, H3-3A, HBP1, HCN3, HECA, HERC4, HIF1A, HIVEP2, HNRNPA3, HNRNPU, IGF2, IGSF11, IKBIP, IKBKE, IL17RB, IL36G, IL6R, IL6ST, INKA2, INPP5D, INTS6, IRF2BP2, ITGBL1, ITK, JADE1, JARID2, JCHAIN, KANSL1, KAT2A, KAT6A, KBTBD2, KCNN3, KDM2A, KDM3A, KDM5B, KDM7A, KLF3, KLHL4, KPNA1, KRAS, KSR1, LAT2, LCA5, LCORL, LDLRAD3, LDLRAP1, LGALSL, LHX9, LIG4, LPAR6, LRAT, LRIF1, LRP1B, LRRC59, LRRC8B, LRRTM2, LRRTM4, LSM14A, LY6K, MAP3K10, MAP3K14, MAP3K2, MAP3K20, MAP3K7, MAP4K3, MAPDA, MARCHF1, MASTL, MBNL3, MBTD1, MCM8, MED13L, MED21, MEF2A, MEIS1, MIDN, MIER3, MITF, MOB1A, MOB4, MPEG1, MSI2, MSL3, MTARC2, MYB, MYBL1, MYLK, MYO10, MYO1D, MYOZ2, NARS1, NDFIP1, NFASC, NGEF, NKX3-1, NPHS1, NR2F2, NR3C2, NRG3, NSG2, OLFML3, OOEP, OTUB2, OTULIN, PAK2, PAK5, PALD1, PALS1, PAPOLA, PATJ, PAXBP1, PCDH7, PCDH9, PCDHA1, PCDHA10, PCDHA11, PCDHA12, PCDHA13, PCDHA2, PCDHA3, PCDHA4, PCDHA5, PCDHA6, PCDHA7, PCDHA8, PCDHA9, PCDHAC1, PCDHAC2, PCDHB10, PCSK6, PDCD4, PDE12, PDE3A, PDK4, PDLIM5, PEA15, PELI1, PHACTR2, PHC3, PHF24, PIAS2, PICALM, PIWIL3, PKN2, PLEKHA1, PLEKHB2, POLE3, POU2F1, PPM1D, PPP1R12B, PRKAR1B, PRKCI, PRTG, PSIP1, PSTK, PTGR3, PTN, PTPN2, PTPRJ, PTPRQ, QKI, RAB11FIP2, RAB34, RAB5C, RAP1B, RAPGEF2, RBAK, RBM47, RBMS3, RBP2, RC3H2, RCN2, RCOR1, REDIC1, RELA, REPS2, RFX3, RGP1, RICTOR, RNF123, RNF19A, RNF213, RNF217, RORA, RPS6KA3, RPS6KA5, RPS6KA6, RPS6KB1, RREB1, RSPO2, RTKN2, RUFY2, S1PR1, SALL1, SAP30L, SAR1B, SARAF, SATB1, SCG2, SCN2A, SCN7A, SCUBE2, SDR16C5, SEC14L5, SELENOF, SEMA3A, SEMA5A, SEPHS1, SERINC3, SERPINA10, SERTAD2, SESTD1, SGK3, SLC11A2, SLC35F6, SLC39A10, SLC4A8, SLFN11, SMAD1, SMAD2, SMAD5, SMARCA4, SMIM13, SMNDC1, SMUG1, SOCS1, SOCS5, SORCS1, SP1, SPI1, SPIRE1, SPOCK1, SPRTN, SPTY2D1, SRGAP2, STRN3, STXBP5L, SUFU, SYVN1, TAB2, TADA2B, TAF5L, TAPT1, TBC1D15, TBC1D23, TBR1, TCF4, TCF7L2, TDO2, TDRD9, TENM3, TERF1, THSD7B, TINAG, TLE4, TLR6, TM9SF3, TMEM178A, TMEM202, TMEM229B, TMX3, TNFAIP8, TOMM20, TP53INP1, TPRKB, TRAF3, TRAM1, TRIM23, TRIM32, TRIP11, TRIP13, TRPM8, TRPS1, TSHZ3, TSPAN14, TSSK1B, TTC21B, TTF1, TWF1, TYRP1, UBL3, UBQLN1, UBXN2B, UBXN8, UNC80, UPP2, UQCR11, USF3, USH2A, USP38, USP48, USP9X, VAV3, VCPIP1, VMA21, VPS18, VPS36, VSIG1, VWA8, WBP1L, WDR72, WEE1, WNK3, WNT5A, WWC1, XIAP, YWHAZ, ZBTB38, ZBTB41, ZC2HC1B, ZDHHC20, ZIC3, ZKSCAN5, ZMYM2, ZNF236, ZNF254, ZNF260, ZNF28, ZNF320, ZNF431, ZNF468, ZNF470, ZNF492, ZNF528, ZNF561, ZNF562, ZNF578, ZNF600, ZNF611, ZNF652, ZNF675, ZNF704, ZNF737, ZNF761, ZNF829, ZNF83, ZNF845, ZNF85, ZNF860, ZNF880, ZNF98, ZPLD1, ZSCAN12, ZSWIM6

Column: mmc4.xlsx-Sheet1-Gene
Genes (18): ARID2, ARL5B, BACH1, CACUL1, DET1, FBXO22, FBXO30, G2E3, JARID2, KPNA1, NDFIP1, QKI, RTKN2, TAPT1, TM9SF3, ZBTB38, ZIC3, ZNF652
